Paper: PMC9492400
Source: Rummagene, which extracts columns of genes from supplementary tables. Genes are given as human symbols even where the study used another organism, and not in the table's order.

Column: mmc2.xlsx-spike_Raw_data-Unnamed_22; mmc2.xlsx-spike_proteins_total-Gene_Symbol
Caption: Table S1
Genes (167): ACTA1, ACTB, ACTN1, ADAM10, AIFM1, ALB, ANXA2, ARG1, ATP5F1A, ATP5PB, AZGP1, BPIFA1, CASP14, CCT7, CDH1, CDH17, CDSN, CSTA, CTNNA1, CTSD, DCD, DDOST, DDX21, DHX9, DMKN, DOCK5, DPP4, DSC1, DSG1, DSP, EBP, EEF1A1, EEF2, ELAVL1, FABP5, FAM151A, FASN, FLG, FLG2, GANAB, GAPDH, GPC3, H2AC20, H2BC21, HAL, HMGB1, HNRNPA0, HNRNPA1, HNRNPA2B1, HNRNPA3, HNRNPC, HNRNPD, HNRNPH1, HNRNPK, HNRNPL, HNRNPR, HNRNPU, HNRNPUL2, HRNR, HSP90AA1, HSPA9, HSPD1, IGLL5, JUP, KRT1, KRT10, KRT14, KRT15, KRT16, KRT17, KRT18, KRT19, KRT2, KRT5, KRT6A, KRT74, KRT77, KRT78, KRT8, KRT80, KRT9, LAMA5, LAMC1, LMNB1, LRRC59, LRRN4, MACROH2A1, MAGEC1, MDH2, NAALAD2, NCCRP1, NOC3L, NONO, NPM1, P4HB, PDIA3, PIGQ, PIP, PPIB, PPIF, PRDX1, PRDX2, PROM1, RAB10, RAB15, RALY, RALYL, RAP1B, RAP1GAP, RBBP4, RPL10, RPL11, RPL13, RPL14, RPL15, RPL18, RPL18A, RPL19, RPL21, RPL23, RPL26, RPL27A, RPL3, RPL32, RPL4, RPL6, RPL7, RPL7A, RPL8, RPN1, RPS24, RPS4X, RPS6, RPS8, RRP12, S100A7, S100A8, S100A9, SBSN, SEC61B, SERPINB12, SERPINH1, SI, SLC25A3, SLC25A6, SLC2A1, SLC2A3, SLC3A2, SLC9A4, SLURP1, SRSF7, SURF4, TFRC, TGM3, TRAP1, TUBA1B, TUFM, TXN, UBA52, UTP18, VAPA, VDAC1, VDAC2, VDAC3, XRCC5, YWHAZ, ZAR1

Column: mmc2.xlsx-spike_-_Raw_data-Unnamed_22; mmc2.xlsx-spike_-_proteins_total-Gene_Symbol
Caption: Table S1
Genes (54): ABL2, ACTB, ACTBL2, ALB, AZGP1, BPIFA1, BPIFB1, CASP14, CC2D2A, CRADD, CSTA, CTAGE8, CTSD, DCD, DSC1, DSG1, DSP, FLG, FLG2, GBF1, GPC3, GTF3C1, H2AC20, H2BC21, HRNR, HSPD1, KRT1, KRT10, KRT14, KRT16, KRT17, KRT18, KRT19, KRT2, KRT5, KRT6B, KRT77, KRT8, KRT9, LMNB1, LTF, LYZ, NPM1, PER3, PIP, RAD54L, S100A7, S100A8, S100A9, SBSN, SERPINB4, SLC2A3, TXN, ZG16B

Column: mmc4.xlsx-spike_Raw_data-Unnamed_22; mmc4.xlsx-spike_proteins_total-Gene_Symbol
Caption: Table S3
Genes (171): ACTA1, ACTB, ACTN1, AGR2, AKR1B10, AKR1C1, AKR1C2, ALB, ALDH1A1, ANXA1, ANXA2, ASPM, ATP5F1A, ATP5F1B, AZGP1, BTAF1, CA12, CASP14, CD44, CDH1, CDH17, CDSN, CEACAM5, CEACAM7, CNN2, CNTN1, CPS1, CSTA, CSTB, CTSD, DCD, DHX9, DLC1, DSC1, DSG1, DSP, EEF1A1, EGFR, EPHA2, FLG, FLG2, FLNA, GAPDH, GNL3, H1-3, H2AC20, H2BC18, HNRNPA1, HNRNPA2B1, HNRNPC, HNRNPF, HNRNPK, HNRNPL, HNRNPU, HNRNPUL2, HRNR, HSP90AB1, HSPA2, HSPA9, HSPD1, IGLL5, ITGA3, ITGB1, JUP, KPRP, KRT1, KRT10, KRT14, KRT15, KRT16, KRT17, KRT18, KRT19, KRT2, KRT3, KRT36, KRT5, KRT6A, KRT6B, KRT7, KRT72, KRT77, KRT78, KRT8, KRT82, KRT84, KRT9, LAMA5, LDHC, LMNA, LMNB1, LYZ, MACROH2A1, MDH2, MGST1, MRPL20, MT-CO2, NHLRC2, NONO, NPM1, PHB2, PIP, PKM, PLEC, PPIA, PPIB, PRDX1, PRPF8, PRSS1, PSMB5, RAB10, RAB15, RAB35, RAP1B, RBMX, RPL10, RPL11, RPL13, RPL13A, RPL14, RPL15, RPL18, RPL18A, RPL19, RPL24, RPL26, RPL27A, RPL28, RPL3, RPL34, RPL4, RPL5, RPL6, RPL7, RPL7A, RPL8, RPN1, RPS15A, RPS2, RPS20, RPS23, RPS4X, RPS6, RPS8, RPS9, RSL1D1, RTN4RL2, S100A7, S100A8, S100A9, SBSN, SERPINB12, SLC22A12, SLC25A5, SLC3A2, SNRPD3, SRSF7, TASOR, TFRC, TGM3, TKT, TPM4, TUBA4B, TUBB2A, TXN, UBA52, VDAC1, VDAC2, VDAC3, YTHDC2, YWHAZ

Column: mmc4.xlsx-spike_-_Raw_data-Unnamed_22; mmc4.xlsx-spike_-_proteins_total-Gene_Symbol
Caption: Table S3
Genes (172): ACTA1, ACTB, ACTN1, AGR2, AKR1B10, AKR1C1, ALB, ALDH1A1, ALDOA, ANXA1, ANXA2, ASAP2, ASPH, ATP5F1A, AZGP1, BRIX1, CASP14, CPS1, CSTA, CSTB, DCD, DDOST, DDX5, DHX9, DSC1, DSG1, DSP, EEF1A1, ELAVL1, EPHX1, FBL, FLG, FLG2, FLNA, FOXF1, G6PD, GANAB, GAPDH, GNL3, GTPBP4, H1-3, H2AC20, H2BC18, HNRNPA0, HNRNPA1, HNRNPA2B1, HNRNPA3, HNRNPC, HNRNPD, HNRNPF, HNRNPK, HNRNPR, HNRNPU, HNRNPUL1, HNRNPUL2, HP1BP3, HRNR, HSD17B10, HSPA8, HSPA9, HSPD1, JUP, KRT1, KRT10, KRT13, KRT14, KRT16, KRT17, KRT18, KRT19, KRT2, KRT5, KRT6A, KRT6B, KRT7, KRT77, KRT78, KRT8, KRT9, LDHC, LMNA, LMNB1, LTF, LYZ, MACROH2A1, MDH2, MGST1, MGST3, MRPL20, MT-ATP6, MT-CO2, MYO1C, NOC3L, NONO, NOP2, NPM1, PFN1, PHB2, PIP, PKM, PLEC, PPIA, PPIB, PRDX1, PRDX3, PRSS1, PSMA2, RAB10, RAB15, RAB1A, RAB35, RALYL, RAN, RAP1B, RBMX, RPF2, RPL10, RPL11, RPL13, RPL13A, RPL14, RPL15, RPL18, RPL18A, RPL19, RPL21, RPL24, RPL26, RPL27A, RPL28, RPL3, RPL32, RPL34, RPL4, RPL5, RPL6, RPL7, RPL7A, RPL8, RPN1, RPS14, RPS15A, RPS2, RPS23, RPS24, RPS4X, RPS6, RPS7, RPS8, RRP12, RSL1D1, S100A7, S100A8, S100A9, SBSN, SEMG1, SERPINB12, SERPINB4, SLC25A5, SLC3A2, SNRPD3, SRSF7, TUBA4B, TUBB2A, U2AF2, U2SURP, UBA52, UTP18, VDAC2, VDAC3, VIM, WDR90

Column: mmc5.xlsx-spike_Raw_data-Unnamed_22; mmc5.xlsx-spike_proteins_total-Gene_Symbol
Caption: Table S4
Genes (241): ACTA1, ACTB, ACTBL2, ACTN4, AIFM1, AKR1B10, AKR1C2, AKR1C3, ALB, ALDH1A1, ALDOA, ANXA1, ANXA2, ARF3, ARG1, ARL6IP5, ASPRV1, ATP2A2, ATP5F1A, ATP5F1B, AZGP1, B2M, BLM, BLMH, BPIFA1, BPIFB1, C1QBP, CA12, CA6, CANX, CASP14, CAT, CCT5, CCT7, CD109, CD44, CDC5L, CEACAM5, CEACAM7, CFL1, CNTN1, CPA4, CPS1, CSTA, CTSD, CTSG, DCD, DDOST, DDX5, DHX9, DMBT1, DSC1, DSG1, DSP, EBF2, EEF1A1, EEF2, EIF5A, ELANE, ENO1, ENO3, EZR, FABP5, FLG, FLG2, G6PD, GAPDH, GGCT, GM2A, GOT2, GSTP1, H1-3, H2AC20, H2BC21, HNRNPA0, HNRNPA1, HNRNPA2B1, HNRNPA3, HNRNPC, HNRNPD, HNRNPH1, HNRNPK, HNRNPL, HNRNPM, HNRNPR, HNRNPU, HNRNPUL2, HP, HRNR, HSP90AB1, HSP90B1, HSPA5, HSPA8, HSPB1, HSPD1, IARS2, JUP, KPLCE, KRT1, KRT10, KRT13, KRT14, KRT16, KRT17, KRT18, KRT19, KRT2, KRT23, KRT31, KRT33A, KRT36, KRT5, KRT6A, KRT6B, KRT7, KRT73, KRT77, KRT78, KRT8, KRT80, KRT82, KRT86, KRT9, LDHA, LDHB, LMNA, LTF, LYZ, MACROH2A2, MDH2, MGST1, MGST3, MPO, MSN, MT-CO2, MUC5B, MUCL1, NCCRP1, NONO, NUCLEOLIN, P2RY10, P4HB, PDIA3, PDIA6, PFN1, PGD, PHB2, PIGR, PIP, PKM, PLEC, PPIA, PPIB, PRDX1, PRDX2, PROCR, PTBP1, RAB10, RAB15, RAB1A, RAB35, RAN, RBMX, RPL10, RPL11, RPL12, RPL13, RPL13A, RPL14, RPL15, RPL18, RPL18A, RPL19, RPL26, RPL27, RPL27A, RPL3, RPL32, RPL35A, RPL36, RPL4, RPL6, RPL7, RPL7A, RPL8, RPL9, RPLP1, RPN1, RPN2, RPS11, RPS18, RPS20, RPS3, RPS5, RPS6, RPS8, RPS9, RTN4RL2, S100A11, S100A12, S100A6, S100A7, S100A8, S100A9, S100P, SBSN, SCGB1D2, SERPINB12, SERPINB3, SFN, SLC25A3, SLC25A5, SLC25A6, SLC3A2, SNRK, SNRPD1, SNRPD3, SRSF1, SRSF2, SRSF7, TFRC, TGM2, TGM3, TKT, TOX3, TPI1, TPM4, TRAP1, TUBA1B, TUBA4B, TUBB2A, TXN, UBA52, UBR4, VCP, VDAC1, VDAC2, VDAC3, VIM, YWHAZ, ZG16B

Column: mmc5.xlsx-spike_-_Raw_data-Unnamed_22; mmc5.xlsx-spike_-_proteins_total-Gene_Symbol
Caption: Table S4
Genes (137): ACTA1, ACTB, ACTN1, AIFM1, AKR1B10, AKR1C2, AKR1C3, ALB, ALDH1A1, ALDOA, ANXA1, ANXA2, ARF3, ARG1, ATP5F1A, AZGP1, BPIFA1, C1QBP, CASP14, CCT7, CFL1, CPA4, CPS1, CRPPA, CSTA, CTSD, DCD, DDOST, DHX9, DMBT1, DSC1, DSG1, DSP, EEF1A1, ELANE, ENO3, FABP5, FLG, FLG2, G6PD, GAPDH, GDF7, H1-3, H2AC20, H2BC21, HNRNPA1, HNRNPA2B1, HNRNPCL1, HNRNPK, HNRNPU, HRNR, HSP90AA1, HSP90B1, HSPA2, HSPB1, HSPD1, IGLL5, JUP, KRT1, KRT10, KRT14, KRT16, KRT17, KRT18, KRT2, KRT23, KRT31, KRT5, KRT6A, KRT6B, KRT7, KRT74, KRT78, KRT8, KRT9, LDHA, LMNA, LTF, LYZ, MGST1, MT-ATP6, MT-CO2, MUCL1, PDIA6, PFN1, PHB2, PIP, PKM, PPIA, PRDX1, PRDX2, RAB15, RAB1A, RAB35, RPL13A, RPL14, RPL15, RPL18, RPL26, RPL27A, RPL3, RPL4, RPL6, RPL7A, RPS8, RPS9, S100A11, S100A14, S100A7, S100A8, S100A9, SBSN, SCGB1D2, SEMG1, SERPINB12, SERPINB3, SFN, SLC25A5, SLC25A6, SLC3A2, SNRPD3, SRSF7, STATH, TGM3, TPM4, TRAP1, TUBA4B, TUBB, TXN, UBA52, VDAC1, VDAC2, VDAC3, VIM, YKT6, YWHAZ, ZG16B

Column: mmc3.xlsx-spike_Raw_data-Unnamed_22; mmc3.xlsx-spike_proteins_total-Gene_Symbol
Caption: Table S2
Genes (289): ACAA2, ACADVL, ACAT1, ACE2, ACO2, ACTA1, ACTB, ACTN1, ADAM10, AGR2, AIFM1, ALB, ALPG, ALPI, ANXA1, ANXA2, ARF3, ARG1, ARGLU1, ARL6IP5, ASPRV1, ATP1A1, ATP1B1, ATP5F1A, ATP5F1B, AZGP1, B2M, BCAM, BLMH, BPIFA1, BPIFB1, BST2, C1QBP, CA6, CADM1, CADM4, CALML5, CALR, CANX, CASP14, CCT2, CCT5, CCT7, CD276, CD44, CD46, CD55, CD58, CD59, CDC50A, CDH1, CDH17, CDH23, CDH3, CDHR2, CDHR5, CEACAM1, CEACAM5, CEACAM6, CEACAM7, CFL1, CPA4, CST6, CSTA, CTSD, CTSG, CXADR, CYCS, DAG1, DCD, DDOST, DMBT1, DMKN, DPEP1, DPP4, DSC1, DSG1, DSG2, DSP, ECHS1, EEF1A1, ELANE, ELAVL1, ENO1, ENTPD8, EPCAM, EPHA2, EPHA5, EZR, F11R, FABP5, FAM151A, FLG, FLG2, FLRT3, FOLR1, GANAB, GAPDH, GGCT, GM2A, GOT2, GSTP1, H1-3, H2AC20, H2BC21, HLA-A, HLA-C, HMGB1, HNRNPA0, HNRNPA1, HNRNPA2B1, HNRNPA3, HNRNPAB, HNRNPC, HNRNPD, HNRNPF, HNRNPH1, HNRNPH3, HNRNPK, HNRNPM, HNRNPR, HNRNPU, HRNR, HSP90AA1, HSP90B1, HSPA5, HSPA8, HSPA9, HSPB1, HSPD1, ICAM1, IGF2BP1, ILF2, ITGA1, ITGA2, ITGAV, ITGB1, ITIH2, JUP, KLK7, KRT1, KRT10, KRT14, KRT15, KRT16, KRT17, KRT18, KRT19, KRT2, KRT31, KRT5, KRT6A, KRT6B, KRT74, KRT78, KRT8, KRT9, L1CAM, LAMP1, LCP1, LGALS3, LMNA, LMNB1, LRRC59, LTF, LYZ, MACROH2A1, MDH2, MMP14, MORC3, MT-CO2, MT-CYB, MUCL1, NAALAD2, NCCRP1, NDUFS8, NDUFV1, NPM1, NRCAM, OCLN, OGDHL, P4HB, PCDH1, PDIA3, PDIA6, PERP, PHB1, PHB2, PIGR, PIP, PKP2, PLXNB2, PODXL, POTEE, PPIA, PPIB, PRDX1, PRDX2, PRKCSH, PRNP, PROCR, PROM1, PRRC1, PRSS8, PRTN3, PTBP1, PTK7, PTPRJ, RAB15, RAB1A, RAB5C, RAB7A, RALY, RAP1B, RBMX, RPL13, RPL13A, RPL14, RPL15, RPL18, RPL19, RPL24, RPL26, RPL27A, RPL3, RPL32, RPL4, RPL6, RPL7A, RPLP1, RPN1, RPS11, RPS5, RPS8, RPS9, S100A11, S100A14, S100A6, S100A7, S100A8, S100A9, S100P, SBSN, SCGB1D2, SEMG1, SERPINB12, SERPINB3, SERPINH1, SFN, SFPQ, SLC25A3, SLC25A4, SLC25A5, SLC2A1, SLC2A3, SLC3A2, SMC4, SMPDL3B, SNRPD3, SRSF1, SRSF2, SRSF3, STATH, SUSD2, TAF15, TFRC, TGM3, TMEM191B, TMEM97, TOX3, TPBG, TPI1, TPP1, TSPAN8, TUBA4B, TUBB2A, TUBB6, TXN, UBA52, VDAC1, VDAC2, VDAC3, VTN, XRCC5, YKT6, YWHAB, YWHAE, YWHAZ, ZG16B

Column: mmc3.xlsx-spike_-_Raw_data-Unnamed_22; mmc3.xlsx-spike_-_proteins_total-Gene_Symbol
Caption: Table S2
Genes (214): ACAT1, ACTA1, ACTB, ACTN1, AGR2, ALB, ANXA2, APOA1, ARF3, ARG1, ARGLU1, ATP5F1A, ATP5F1B, AZGP1, B2M, BLMH, BPIFA1, BTK, C1QBP, CALR, CASP14, CCT5, CDH1, CDH17, CDH3, CSTA, CTSD, DCD, DDOST, DMBT1, DNAAF1, DSC1, DSG1, DSP, ECHS1, EEF1A1, EIF2AK2, EIF4A1, ENO1, FABP5, FANCA, FBL, FLG, FLG2, GANAB, GAPDH, GSDMA, GSTP1, H1-3, H2AC20, H2BC18, H2BC21, HNRNPA0, HNRNPA1, HNRNPA2B1, HNRNPA3, HNRNPAB, HNRNPC, HNRNPD, HNRNPF, HNRNPH1, HNRNPH3, HNRNPK, HNRNPL, HNRNPM, HNRNPR, HNRNPU, HNRNPUL2, HP, HPSE, HRNR, HSP90B1, HSPA5, HSPA8, HSPA9, HSPB1, HSPD1, IGF2BP1, ILF2, JUP, KPLCE, KPRP, KRT1, KRT10, KRT14, KRT15, KRT16, KRT17, KRT18, KRT19, KRT2, KRT31, KRT33A, KRT33B, KRT35, KRT36, KRT5, KRT6A, KRT6B, KRT74, KRT77, KRT78, KRT8, KRT80, KRT82, KRT85, KRT86, KRT9, KRTAP11-1, L1CAM, LAMP1, LDHC, LGALS3, LMNA, LMNB1, LRP1, LRRC59, LTF, LYZ, MACROH2A1, MDH2, MGST2, MUCL1, NPM1, PDHA1, PDIA3, PDIA6, PHB1, PHB2, PIGR, PIP, PKP1, PKP2, PPIB, PRDX1, PRDX2, PRDX4, PRDX5, PSMB3, PSMB5, PTBP1, RAB15, RAB1A, RAB6B, RALY, RALYL, RBM43, RBMX, RPL13, RPL13A, RPL14, RPL15, RPL18, RPL19, RPL24, RPL26, RPL27, RPL27A, RPL3, RPL32, RPL4, RPL6, RPL7, RPL7A, RPL8, RPN1, RPS6, RPS7, RPS8, RPS9, S100A11, S100A7, S100A8, S100A9, SAFB, SBSN, SCGB1D2, SEMG1, SEMG2, SERPINB12, SERPINB3, SERPINH1, SFPQ, SHANK1, SLC25A3, SLC25A5, SLC25A6, SLC2A3, SNRPD1, SNRPD3, SRSF7, STATH, SURF4, TF, TFRC, TGM3, TMEM97, TOP2A, TPM4, TSPAN8, TUBB2A, TUFM, TXN, UBA52, VDAC1, VDAC2, VDAC3, VIL1, VTN, YBX1, YKT6, YTHDC2, YWHAB, ZG16B
